Paper: PMC11101335
Source: Rummagene, which extracts columns of genes from supplementary tables. Genes are given as human symbols even where the study used another organism, and not in the table's order.

Column: 41417_2024_748_MOESM1_ESM.pdf-39-Gene_name
Genes (30): IL1RN SCRN2 NHLRC4 ZBED6 NNMT CXCL8 NAMPT CXCL3 PNMA8B PYCR2 RINT1 PSMC2 IFT27 PNPLA8 IFNGR1 MKS1 CAPZA2 PMAIP1 SYPL1 SLC11A1 STEAP1 ARMC10 CXCL2 CEBPD CCDC71L NCOA7 PUS7 THAP5 SOD2 CCL20

Column: 41417_2024_748_MOESM1_ESM.pdf-39-Gene_name_1
Genes (29): RGL3 VPS50 CCL7 TMEM165 TNFSF10 KATNB1 PBXIP1 PLSCR1 GP5 KCNH3 PTOV1 MTX1 GTPBP10 NAXD OSMR SEPTIN9 FCAR IL6 ITM2C CXCL6 SARDH PMPCB CAMK2B MYH15 RSAD1 DNAJC2 CACNA2D2 CYP11A1 CIMIP2A

Column: 41417_2024_748_MOESM1_ESM.pdf-39-Gene_name_2
Genes (27): PI3 KCNRG TMEM151B MSMO1 TSNAXIP1 SRCIN1 FAS CSTF2T PLAUR NIT1 BFSP1 PCDHB6 R3HCC1 DOK1 NBEA SAMSN1 PACRG CPA4 P2RX6 LRRC46 LIAT1 PLEKHB1 LGI3 CAMK1G TC2N ARFIP2 GSTA4

Column: 41417_2024_748_MOESM1_ESM.pdf-40-DNAJB9
Genes (29): POLM RNASE2 IMMP2L ZC3H12A ZNF277 NOXA1 FAM3C NCK1 LHX1 TSSC4 CXCL10 MACROH2A2 RHEB MARCHF10 SRGN KDM8 FIGNL2 BCL2A1 PRKAG2 MCEMP1 ARPC1A DTX3 PRCC RNF187 IER3IP1 ZDHHC1 PPOX SPEF1 ENO4

Column: 41417_2024_748_MOESM1_ESM.pdf-40-DDIT4L
Genes (31): TNNI1 RGS1 ZNF853 SOCS3 WASHC1 CXCL1 OSTM1 RBKS DBH VAX2 DZANK1 KLHDC9 RSBN1L LGSN NES CHADL RAB37 CBLL1 ERLN ANKRD54 AHR NMI TNFSF13B S100A12 COG5 EFR3B CYTH2 CCDC102A PYM1 CREB3L4 SMIM30

Column: 41417_2024_748_MOESM1_ESM.pdf-40-IFRD1
Genes (29): GALNT2 SDS BET1 DRC3 CUEDC1 KCNN3 ZNF688 TXNRD2 SPPL2B SALL2 LYSMD4 FGF17 GBP1 SPP1 VNN1 DZIP3 CIMIP2C ANKRD45 LRRC27 ESS2 MCUB IFIT2 SF3A2 TMEM89 NUP54 RADIL COL28A1 ACTR3 STPG1

Column: 41417_2024_748_MOESM1_ESM.pdf-41-SH3BP5L
Genes (27): ZNF800 SMARCB1 CD69 NFKBIZ RBM8A CACFD1 HEXIM2 DCAKD OLR1 IGSF8 ZSCAN2 KLHL25 B4GALT3 TREM1 EREG DLD ODAD3 ORC5 ME2 CIRBP KAT14 DCK OSM SCAMP5 WDR18 RSPH14 BRI3

Column: 41417_2024_748_MOESM1_ESM.pdf-41-PRR29-AS1
Genes (27): CDK20 OTUB1 DMTN FPR2 OGFOD3 PRR29 SLC26A4 PDZK1IP1 USP21 CARD10 GSDMC CCDC74B CSTA BIRC3 STK17B SEMA6C ATF3 BCAS3 PDK2 CXCL11 ZFHX2 EVA1C OCM XXYLT1 IFI16 USH1C MICB

Column: 41417_2024_748_MOESM1_ESM.pdf-41-FAM3C2P
Genes (29): RAB36 TSPAN7 NCOA5 SLC4A8 DRC5 SBDS ABCD4 UGCG COL18A1 GTF3C1 LACTB ENTPD8 KLHL22 LGALS3 GP1BA MAPRE3 NFKBIA MAGEF1 LIPN C1orf226 HAGH SLC17A8 ERO1A EMILIN3 ADAM33 NCKAP5L ACSM1 TRIB1 RECQL5

Column: 41417_2024_748_MOESM1_ESM.pdf-42-Gene_name
Genes (30): SARS2 EID2 MRPS12 DYRK1B ACTN4 ZNF780A HNRNPUL1 FBXO27 PSMC4 HNRNPL ZNF875 SPINT2 MED29 ECH1 GSK3A TIMM50 SAMD4B AKT2 SUPT5H PSMD8 PAK4 PAF1 PLEKHG2 FBL SIPA1L3 YIF1B LRFN1 ZFP30 NFKBIB ZNF607

Column: 41417_2024_748_MOESM1_ESM.pdf-42-Gene_name_1
Genes (30): UBA2 ANKRD27 MAP4K1 ZNF573 APLP1 TRIM28 ZNF383 MARK4 CCER2 CATSPERG CADM4 PRX ZNF829 DMWD PAFAH1B3 LSM14A DLL3 CENPO NCCRP1 ZNF45 CLPTM1 ZNF570 OPA3 ZFP14 IRGQ TIMELESS ITPKC ZNF566 INA RPS16

Column: 41417_2024_748_MOESM1_ESM.pdf-42-Gene_name_2
Genes (28): CDC25A NANOS1 LMNB2 USP44 LRFN3 SIX5 ZNF222 TICRR ZNF283 MKI67 CCDC8 SERTAD3 ETV2 PRMT1 ZNF461 MSI1 TMEFF1 GRIK5 RAD51AP1 U2AF1L4 XKR7 CNOT3 BICRA SMTNL2 ABL1 ZNF565 ZNF473 MLEC

Column: 41417_2024_748_MOESM1_ESM.pdf-43-SHKBP1
Genes (30): HAUS5 ZNF260 ZNF850 ZNF345 EID2B TOMM40 NECTIN2 WDR62 ZNF793 ZNF574 LGALS7B C19orf47 RYR1 ZNF585A LGALS4 EIF3K ZNF568 CCDC97 FBXO17 ZFP82 GGN ZNF780B ZNF420 ZNF585B RBM42 SIRT2 ZNF180 ZNF567 MAP3K10 PROSER3

Column: 41417_2024_748_MOESM1_ESM.pdf-43-ZNF569
Genes (29): ZNF235 DBF4B SMG9 TBCB FAAP24 PSENEN ARHGAP35 NCAPH FKRP MED25 ZNF529 POLD1 PPP5C CAPNS1 ODC1 ZBTB39 GPATCH1 HIPK4 CENPF FIZ1 NCAPD2 CALM3 CEP89 ZNF507 PLEKHG6 SPRED3 CEP78 ZNF428 PRR19

Column: 41417_2024_748_MOESM1_ESM.pdf-43-RBM14
Genes (32): DHX34 ODF2 SMC2 CCNDBP1 CKAP4 ERCC2 TMEM147 TPX2 HLA-DPB1 WBP11 HLA-DRB1 FANCC ZNF618 H2AZ2 FOXM1 C1GALT1C1L ZNF227 GAREM2 ZNF444 BCL2L12 ZNF382 EFR3B KCNJ14 BRCA2 PTOV1 ATXN7L3B CIT PVR STRBP MYBL2 FBRSL1 HLA-DMA

Column: 41417_2024_748_MOESM1_ESM.pdf-44-MEGF8
Genes (28): COQ8B SAE1 CIC ACTMAP ZNF546 ERF ZNF146 DMAC2 ZNF790 ZNF527 CAPN12 ZNF571 NPAS1 DEDD2 DPF1 ZSCAN5A FBXO46 SCAF1 SPHK2 KMT2B XRCC1 LIG1 PPP1R37 STRN4 PLD3 TSLIG3C IRF2BP1 ZNF526

Column: 41417_2024_748_MOESM1_ESM.pdf-44-DUSP23
Genes (30): UPK1A SNRPA ESPL1 PNMA8A ZNF230 NUMBL BLM MCM4 CEBPG KIF18B PSMB8 BRIP1 NEMP1 KRT8 KMT5C KIRREL2 THAP8 LIPE NUP62 HROB PRKDC RACGAP1 ATXN7L3 RUVBL2 ZNF576 TOP2A SNRNP200 CDC6 POLE POLR1G

Column: 41417_2024_748_MOESM1_ESM.pdf-44-AC002398_1
Genes (26): TEX15 IFNL4 GFRA3 VRK3 PRR12 TFG HLA-DRA INCENP CCDC150 USH1G ECT2 ASPM SP2 KDM2B E2F7 TMPO CLASRP GTSE1 IL15RA BEND3 NCBP1 ZNF114 SBK1 PHLDB3 ARHGAP33 SYMPK

Column: 41417_2024_748_MOESM1_ESM.pdf-45-Gene_name
Genes (32): PYM1 HDGF SCARA5 CDC42EP4 NQO1 PTMA ZBTB2 HSD17B7 YIPF6 SFRP1 TOMM70 HMGA2 ARF6 H1-0 CA14 ACTA2 TUBB4B PBX3 NQO2 PPP2R5B SCN9A COL3A1 NLGN3 ATXN2 SLC30A8 EDIL3 CDH10 BST2 ERP27 PLAU MYOF ARRDC4

Column: 41417_2024_748_MOESM1_ESM.pdf-45-Gene_name_1
Genes (28): SLC29A1 FNDC5 COL1A1 SYT11 GNG11 FAXDC2 BRD2 ARHGAP28 CLIC4 ADGRE5 EGR1 FIBIN UBE2L6 DKK1 FRY IFNGR1 TOR2A LIMA1 MYH11 RANBP1 COX19 COLEC11 GYG1 SRP14 CC2D1B CAVIN1 ERRFI1 IFIT1

Column: 41417_2024_748_MOESM1_ESM.pdf-45-Gene_name_2
Genes (31): GGCX EBP PIK3C2G H6PD UNC5B S100A11 GTF3C1 PPM1M UBE2N MEOX1 AARD S100A4 DTX2 TMSB4X MMRN2 TMEM115 FKBP5 KAT2B MAP1LC3A TMEM127 FBF1 TRPC4AP TOB1 NOLC1 TMEM106C SGTB ZNF275 SOCS2 GCNT1 LAPTM4A FAM9C

Column: 41417_2024_748_MOESM1_ESM.pdf-46-VCL
Genes (32): GNAI1 HECA RSU1 MAB21L2 SPRY4 CPED1 DNAJB1 TJAP1 PFKFB4 MRPS34 HOXC6 TBR1 ZNF91 STARD4 RALGPS1 ZNF888 TMEM119 XKR7 GTF3C3 ABCA5 TSHZ1 PINK1 OGDH UBE2J2 CYB5R1 MSRB3 IGF2BP3 PFDN1 ATP7A USP11 TBC1D20 FOSB

Column: 41417_2024_748_MOESM1_ESM.pdf-46-WDR37
Genes (32): DNAJB9 DKK2 SLC38A2 KIAA1191 PMP22 SORT1 HOXB9 MYC NAIP ZDHHC7 CD248 MEST RARG PLPPR2 PGF TNFRSF10D MEAF6 APOL2 DGKQ HLA-DPA1 NXPH4 NAGK BCOR HIPK2 CCDC28A CCDC80 CLIC1 IFITM1 ATF5 KLHL9 DNAJC28 GRIP2

Column: 41417_2024_748_MOESM1_ESM.pdf-47-S100A16
Genes (30): ATF4 PCDH9 SAMHD1 KCTD17 RRAGA POMGNT2 FAM168A TUBA1A KREMEN1 CRTC1 BCAS1 TBC1D2B MAT2B ARL8A FBXO21 SGPP1 SMPD1 EXOC3 TXNIP PNP IL21R MXD1 IFITM2 IFITM3 SNCG CTNNB1 ARMCX3 ARMC7 DUSP7 BZW2

Column: 41417_2024_748_MOESM1_ESM.pdf-47-RTL5
Genes (28): FOS ADGRA2 SLC25A4 CHODL SLC25A3 CTDSP2 FBXO10 ZNG1B CNBP DNMBP CCDC34 DNASE1 CABLES2 CRABP1 WBP2 CRABP2 VARS2 H3-3B B4GALT3 AMFR TPM4 SLC38A4 COL5A2 CDH24 IFT57 NME1 GSTM2 FBLN1

Column: 41417_2024_748_MOESM1_ESM.pdf-47-LIN28A
Genes (31): PDCD7 CDCA7 ZFP64 ABHD13 TAGLN TLE4 EBI3 TMEM170B CPS1 C6orf89 ST3GAL3 POLR2A RASA3 SSBP2 VPS18 EIF2B2 NEBL PCOLCE C11orf87 SNAI2 IDI1 CAPZB PRR13 R3HCC1 LIMK2 SLC4A3 BBS12 SLC35H1 RHOB STK24 IER5
